Paper: PMC9020984
Gene lists read by software from the paper's tables and supplementary files (Rummagene). Names were converted to human gene symbols, whatever the organism studied; row order is not kept.

Column: ehac055.nxml--Overall
Caption: **Table 3**  Most important proteins in the overall, high, and low C-reactive protein groupKIM1BNPADMAMBPNID1TIMP4FABP2NT-proBNPVASNTF
Genes (9): HAVCR1, NPPB, MMP7, ENG, ADM, HAO1, TGFBI, PLAUR, GDF15

Column: ehac055.nxml--High_CRP_subset
Caption: **Table 3**  Most important proteins in the overall, high, and low C-reactive protein groupKIM1BNPADMAMBPNID1TIMP4FABP2NT-proBNPVASNTF
Genes (9): XCL1, MMP2, HAO1, HAVCR1, SPP1, GDF15, CTSL, TIMD4, SELPLG

Column: ehac055.nxml--Low_CRP_subset
Caption: **Table 3**  Most important proteins in the overall, high, and low C-reactive protein groupKIM1BNPADMAMBPNID1TIMP4FABP2NT-proBNPVASNTF
Genes (5): ADM, TIMP4, HAVCR1, NPPB, FABP2

Column: ehac055_supplementary_data.docx-1-Abbreviation
Caption: proteins after exclusion of nine proteins with ≥90% of values below the LOD (see **Supplementary material online**)  Click here for additional data file
Genes (233): AOC3, SOD1, TNFRSF11B, MERTK, XCL1, TNFRSF14, THBS4, MEPE, PRSS8, CTSL, IL17RA, CCL14, CD46, STK4, RARRES2, GRN, LILRB1, DECR1, LCN2, FABP4, COL1A1, CD93, MPO, IL18, SELP, TIMP4, APOM, KITLG, IL17D, DEFA1, MMP9, IL6, TNFRSF10A, IGFBP7, NCAM1, TGFBI, PLAUR, CST3, IL1RN, IL1R2, SPON1, IGFBP1, CA5A, EFEMP1, THBS2, AXL, REG3A, IL4R, CA4, CA3, CHI3L1, TNXB, ITGAM, IL36R, PGLYRP1, MB, CES1, CD4, PCOLCE, C1QTNF1, LPL, CCL18, GLO1, FCN2, F7, GP6, IL27, IDUA, CCL2, CNTN1, SOD2, LEP, PTX3, PLXNB2, DCN, ITGB1BP2, MET, FETUB, IL6R, LILRB5, MARCO, CD163, LYVE1, ICAM1, HMOX1, TNFRSF11A, SAA4, PROC, PRSS2, CPB1, RETN, TNFRSF10C, PLA2G7, CTSZ, CCL3, TGM2, PECAM1, ITGB2, CD40LG, CCL5, VSIG2, MFAP5, CRTAC1, F11, SORT1, CD84, HAVCR1, CTRC, ANG, HAO1, MMP7, PRELP, OSMR, TGFBR3, TNFSF13B, CASP3, PAM, FABP2, CR2, TNFRSF13B, AZU1, CEACAM8, COL18A1, DLK1, PON3, FAS, CCL24, ACE2, LTBP2, SLAMF7, CHL1, IGFBP3, KIT, ADM, THPO, BOC, SELE, PCSK9, VASN, COMP, TIMD4, VCAM1, PAPPA, EGFR, FCGR3B, FAP, ANGPT1, ALCAM, CPA1, SELPLG, MBL2, EPHB4, PRTN3, PDCD1LG2, PTPRS, TEK, TFF3, ST6GAL1, REN, PRCP, IL1R1, TFPI, PARP1, PGF, IL16, MEGF9, CFHR5, CCL15, GDF15, HSPG2, GAS6, TNFRSF1B, SRC, IL7R, TNFRSF1A, SCGB3A2, AGRP, LTBR, ADAMTS13, CNDP1, MMP2, SPON2, GP1BA, NRP1, PLTP, TF, CDH5, NOTCH1, LILRB2, CA1, MMP12, CXCL1, SPARCL1, CCL17, CSTB, ICAM3, UMOD, CDH1, ICAM2, IKBKG, NID1, MMP3, IGFBP6, VEGFD, TREML2, NPPB, TNC, TCN2, CTSD, PI3, CCL16, DPP4, AMBP, SPP1, TNFRSF10B, CD59, TIE1, SELL, C2, PRSS27, CHIT1, ANPEP, REG1A, ENG, FCGR2A, GNLY, QPCT, CXCL16, TIMP1, ANGPTL3, KLK6, SFTPD, TRRAP
